Paper: PMC5173052
Gene lists read by software from the paper's tables and supplementary files (Rummagene). Names were converted to human gene symbols, whatever the organism studied; row order is not kept.

Column: oncotarget-07-41203.nxml--Gene
Caption: we found ten genes with potential hotspot mutations at one specific site (Figure 4): ATG**1**  Hotspot mutations in human autophagy genes in cancer samplesATG16L1ATG5MAP1LC3APIK3C3RB1CC1ULK1ULK2ULK4UVRAGVCP
Genes (10): ATG16L1 ULK2 ULK1 ULK4 PIK3C3 VCP MAP1LC3A UVRAG RB1CC1 ATG5

Column: oncotarget-07-41203-s003.xlsx-Pancreatic-GENE_SYMBOL; oncotarget-07-41203-s003.xlsx-OSC-GENE_SYMBOL; oncotarget-07-41203-s003.xlsx-Bladder-GENE_SYMBOL; oncotarget-07-41203-s003.xlsx-lung-GENE_SYMBOL; oncotarget-07-41203-s003.xlsx-melanoma-GENE_SYMBOL; and 5 more
Caption: individual autophagy gene amplifications present in the studied cancer types (Supplementary File 1 and **Supplementary Table 2**)
Genes (47): ULK1 GABARAPL1 PIK3C3 DRAM1 ATG101 ATG16L2 ATG2A RAB7B ATG4C ATG3 PIK3R4 ULK2 MAP1LC3C ULK4 GABARAPL2 RAB7A ULK3 ATG16L1 ATG4B IRGM ATG14 NBR1 ATG12 MAP1LC3B2 AMBRA1 SQSTM1 ATG2B BECN1 MAP1LC3B ATG9A WDR45 ZFYVE1 UVRAG MAP1LC3A ATG9B WIPI1 ATG10 ATG13 ATG7 CALCOCO2 ATG4D ATG5 VCP GABARAP RB1CC1 ATG4A ZBTB24

Column: oncotarget-07-41203-s002.xlsx-Gene_list-Gene_Name_Complex
Caption: autophagy genes in tumour samples, we analyzed a set of 47 key autophagy genes (**Supplementary Table 1**)
Genes (46): AMBRA1 ULK1 GABARAPL1 WDR45 ATG4C MAP1LC3A PIK3C3 MAP1LC3B ZFYVE1 MAP1LC3C NBR1 ATG4A ATG7 ATG4B BECN1 WIPI1 RAB7B ATG3 SQSTM1 ULK3 RAB7A ATG2B ATG13 ATG16L1 ATG9A ATG9B ATG12 IRGM RB1CC1 ATG2A DRAM1 ULK4 VCP ATG5 GABARAPL2 PIK3R4 ZBTB24 ATG4D ULK2 ATG101 ATG10 UVRAG CALCOCO2 GABARAP ATG14 ATG16L2
